Source: Rummagene, which extracts columns of genes from supplementary tables. Genes are given as human symbols even where the study used another organism, and not in the table's order.

Genes (40): ACTL8, ALDH3B1, AMBRA1, ATPAF1, CEL, CIMAP3, CLCNKA, DLG2, DOCK7, DPAGT1, ELAVL4, FPGT-TNNI3K, FRMD8, GSTM4, HECTD3, HMGCL, HSD17B12, HSPB7, HTATIP2, KCNJ5, LAPTM5, LPL, MAST2, MDK, NRIP3, PAMR1, PGM2L1, PHOX2A, PLA2G2F, POMGNT1, PRKAA2, RHCE, RPUSD4, RUNX3, SCGB1D2, SOX6, SRSF8, ST3GAL3, TARDBP, TMEM216
Column: 40478_2020_Article_1067.nxml--Gene
Caption: To extend our work, we performed a transcriptomic analysis of **3**  List of genes associated with recurrence in lactotroph tumors selected using CGH array (univariate and multivariate analysis) and transcriptomic analysisLRT raw p-valuesACTL8ALDH3B1AMBRA1ATPAF1CELCLCNKADLG2DOCK7DPAGT1ELAVL4FPGT-TNNI3KFRMD8GSTM4HECTD3HMGCLHSD17B12HSPB7HTATIP2KCNJ5LAPTM5LPLMAST2MDKNRIP3PAMR1PGM2L1PHOX2APIFOPLA2G2FPOMGNT1PRKAA2RHCERPUSD4RUNX3SCGB1D2SOX6SRSF8ST3GAL3TARDBPTMEM216

Paper: PMC7653703
